Paper: PMC11053219
Gene lists read by software from the paper's tables and supplementary files (Rummagene). Names were converted to human gene symbols, whatever the organism studied; row order is not kept.

Column: mmc1.docx-0-Genes; mmc2.xls-Appendix_2-PANoptosis-related_Genes
Genes (24): CASP1, ZBP1, RIPK3, MAP3K7, PSTPIP2, CASP4, IRF1, NLRP3, NFS1, MLKL, RBCK1, CASP3, ADAR, GSDME, PYCARD, FADD, NLRC4, TNFAIP3, GSDMD, CASP6, RNF31, CASP8, RIPK1, AIM2

Column: mmc2.xls-Appendix_3-Unnamed_0
Genes (25): IRF1, GSDMD, FADD, RNF31, CASP4, RBCK1, NLRP3, CASP1, RIPK3, TNFAIP3, PYCARD, ZBP1, NFS1, AIM2, CASP8, MLKL, ID1, NLRC4, CASP3, ADAR, RIPK1, GSDME, CASP6, MAP3K7, PSTPIP2

Column: mmc2.xls-Appendix_4-Unnamed_0
Genes (16): RIPK3, NFS1, TNFAIP3, CASP1, ZBP1, NLRC4, CASP8, RNF31, NLRP3, RIPK1, MAP3K7, PSTPIP2, IRF1, AIM2, MLKL, GSDME
